Source: Rummagene, which extracts columns of genes from supplementary tables. Genes are given as human symbols even where the study used another organism, and not in the table's order.

Genes (6): C5 C6 C2 C4A C7 C3
Column: sensors-20-01310.nxml--Criteria
Caption: step, the values of the linguistic scale were transformed into TFNs as shown in **Table 3**  Fuzzy evaluation matrixC1C2C3C4C5C6C7

Paper: PMC7085684
